Paper: PMC11354544
Source: Rummagene, which extracts columns of genes from supplementary tables. Genes are given as human symbols even where the study used another organism, and not in the table's order.

Column: ijms-25-08735.nxml-Table_1-Gene
Genes (7): CASP3, SOD1, CASP8, BAX, CAT, GAPDH, BCL2
